Paper: PMC12903963
Gene lists read by software from the paper's tables and supplementary files (Rummagene). Names were converted to human gene symbols, whatever the organism studied; row order is not kept.

Column: ADVS-13-e14319-s002.docx-4-Gene
Genes (6): PIEZO1, VCL, CTNNB1, GAPDH, CHDH, YAP1
